Source: Rummagene, which extracts columns of genes from supplementary tables. Genes are given as human symbols even where the study used another organism, and not in the table's order.

Genes (10): BMI1, CBX4, COMMD3-BMI1, HDAC1, HDAC2, PHC1, RBBP4, RBBP7, RING1, YY1
Column: main.nxml--BIOCARTA_PRC2_PATHWAY
Caption: used as a reference to include the most important PRC2-related genes in the analysis (**Table 1**)  Polycomb repressive complex 2 (PRC2) pathway genesBMI1CBX4COMMD3-BMI1EEDaEZH1aEZH2aHDAC1HDAC2PHC1RBBP4RBBP7RING1SUZ12aYY1

Paper: PMC9216430
